Gene lists read by software from the paper's tables and supplementary files (Rummagene). Names were converted to human gene symbols, whatever the organism studied; row order is not kept.

Genes (8): STAT3, CD44, BMI1, STAT2, STAT1, GAPDH, IFNB1, ISG15
Column: 12951_2023_1792_MOESM1_ESM.docx-0-Gene
Caption: light scattering (DLS) analysis revealed that the isolated TMPs had a mean diameter of **1**  Additional file 1: Figure S1. The diameters of TMPs and N3-TMPs@NAP measured by NTA. Figure S2. Live and dead cell staining experiments of CT26 cells treated with different methods. Scale bars = 50 μm. Figure S3. PET/CT imaging of CT26 tumor-bearing mice after intravenous injection of 68Ga-L-NETA-DBCO for 2 h and N3-TMPs@NAP (0, 100, 200, 400 μg) for 20 h. Figure S4. After oral administration of N3-TMPs@NAP (p.o.) for 10 and 20 h as well as intravenous injection of 68Ga-L-NETA-DBCO for 2 h, PET/CT imaging of CT26 tumor-bearing mice was performed. Figure S5. In-vivo pharmacokinetic parameters of NAP and N3-TMPs@NAP (n=3). Figure S6. Representative H&E staining images of major organs from the euthanized mice. Scale bar = 100 μm. Data are represented as mean ±SD. (n = 5, ***P < 0.001). Table S1. The primer sequences for RT-qPCR. Table S2. The siRNA sequences. Table S3. The primer sequences for ChIP-qPCR

Paper: PMC9893668
